Paper: PMC10965608
Gene lists read by software from the paper's tables and supplementary files (Rummagene). Names were converted to human gene symbols, whatever the organism studied; row order is not kept.

Column: fimmu-15-1383464.nxml-Table_1-Gene
Genes (10): APP, CFTR, CSNK2A1, EGFR, ESR1, ESR2, GAPDH, GSK3B, NTRK1, PAK1

Column: fimmu-15-1383464.nxml-Table_3-Target
Genes (9): APP, CFTR, CSNK2A1, EGFR, ESR1, ESR2, GSK3B, NTRK1, PAK1
